Gene lists read by software from the paper's tables and supplementary files (Rummagene). Names were converted to human gene symbols, whatever the organism studied; row order is not kept.

Genes (5): AKT2, BGLAP, RUNX2, SLC2A1, SPP1
Column: 11671_2026_4923_MOESM1_ESM.docx-0-Gene

Paper: PMC13723484
